Paper: PMC12607669
Gene lists read by software from the paper's tables and supplementary files (Rummagene). Names were converted to human gene symbols, whatever the organism studied; row order is not kept.

Column: ijms-26-10248.nxml-Table_1-Unnamed_0
Genes (6): IGFBP1, IGFBP5, IGFBP3, IGFBP4, IGFBP6, IGFBP7
